Paper: PMC12225481
Gene lists read by software from the paper's tables and supplementary files (Rummagene). Names were converted to human gene symbols, whatever the organism studied; row order is not kept.

Column: 12862_2025_2407_MOESM2_ESM.xlsx-Table_S2_Missense_SNPs_windows-Unnamed_11
Genes (255): ACAP1, ACSS2, ADAM33, ADGRG1, AGBL5, AHNAK2, AIF1, AKAP13, ALMS1, ANKMY1, ANKRD12, APBB3, APLF, ARAP2, ARHGAP30, ARHGAP31, ARHGAP9, ARHGEF2, ARHGEF25, ARHGEF5, ATG9A, AUP1, AXDND1, BAG6, BAZ2A, BBS10, BLTP3A, BPTF, BRD8, CAD, CARD14, CASP8AP2, CBL, CBX8, CD14, CD80, CDC50A, CEBPZ, CELSR3, CEP170, CEP350, CHRNB1, CHRNB2, CNPPD1, COL21A1, COPB2, CR2, CSTA, CXCR1, CYB561, CYP1B1, CYP3A7, DALRD3, DHX58, DICER1, DIS3L, DNAH10, DNAH2, DNAH8, DNAJC7, DOK4, DPEP2, DPEP3, EDC4, EIF2AK2, EIF4G1, ELL3, ELMO3, EPB41L2, EPC1, ESPL1, EVPL, FAM169A, FAM178B, FBXO15, FCN3, FHOD1, GANAB, GCC2, GDF9, GFM2, GJA10, GLI1, GP1BA, GPBP1, GPR55, GRN, H1-3, HARS1, HECTD3, HFM1, HIVEP1, HIVEP3, HMGCR, HVCN1, HYAL1, HYAL3, IFRD2, IFT172, IHO1, IPO9, ITGA2B, ITGAM, ITGAX, KATNAL2, KCNMB3, KCTD19, KIF15, KMT2D, KRT3, LAMB2, LARS1, LIPE, LOXL3, LPAR5, LRIT3, LTN1, MAP3K6, MARCHF2, MARS1, MCAM, MDN1, MED13L, MGA, MIEN1, MINK1, MMP10, MRPL10, MRPL37, MRPS22, MUC1, MYL7, MYPN, MZF1, NAA80, NCOA2, NDUFAF7, NET1, NHERF4, NLRP1, NTN3, NUDCD2, NVL, OXA1L, P4HTM, PARP9, PCDH12, PCDH17, PCDHAC2, PCDHB1, PCDHB10, PCDHB13, PCDHB15, PCDHB2, PCDHB3, PCDHB5, PCDHB6, PCDHB7, PCDHB8, PCDHGA8, PCNX1, PDHA2, PEF1, PGGHG, PHF23, PHKB, POLD2, PPOX, PPRC1, PRKAB1, PRSS21, PTPRB, PTPRC, QARS1, R3HDM2, RAVER1, RBL2, RBM23, RFWD3, RNF123, ROM1, RPRD2, RRP8, RXFP4, SAMHD1, SETD6, SFXN2, SIGLEC1, SLC12A4, SLC23A3, SLC24A1, SLC26A6, SLC29A3, SLC31A1, SLC35A4, SLC35G6, SLC4A11, SLC9D1, SLF1, SNRNP200, SOAT1, SPATA31G1, SPN, SPTY2D1, SRCAP, SRRM2, ST3GAL4, STAG3, STOX1, STRADA, TARBP2, TASOR2, TBKBP1, TCTN1, TEDC2, TEX14, TEX55, TICRR, TIMELESS, TIMMDC1, TIPIN, TJP1, TMCO6, TNC, TOPAZ1, TPP1, TRPM7, TSR2, TSR3, TTLL6, TTN, TYR, UBASH3A, UBN1, UQCRC1, UQCRQ, USP19, USP21, VPS16, WDR41, WDR76, XPO4, ZBTB11, ZBTB18, ZC2HC1C, ZC3H10, ZCCHC14, ZFAND2B, ZKSCAN4, ZNF174, ZNF326, ZNF493, ZNF609, ZNF79, ZNFX1

Column: 12862_2025_2407_MOESM2_ESM.xlsx-Table_S5_Fixed_SNPs_in_11_genes-Unnamed_11
Genes (12): AFF4, B4GAT1, BCOR, HDAC6, KDM2A, MC1R, NHS, RTL9, TGM4, TUBB3, UBTF, ZFHX3
